Source: Rummagene, which extracts columns of genes from supplementary tables. Genes are given as human symbols even where the study used another organism, and not in the table's order.

Genes (20): HIF1A JAK2 AKT1 CTNNB1 PTGS2 MAPK1 EGFR BIRC5 STAT3 SRC GSTP1 CDK1 CASP3 TP53 MAPK3 RELA MYC PIK3CA MAPK8 JUN
Column: medi-104-e42366.nxml-Table_1-Genes

Genes (10): NFKB1 ESR1 TP53 HDAC1 STAT3 SP1 RELA JUN EP300 E2F1
Column: medi-104-e42366.nxml-Table_3-TF

Paper: PMC12074036
